Paper: PMC7195634 (part 3 of 3)
Gene lists read by software from the paper's tables and supplementary files (Rummagene). Names were converted to human gene symbols, whatever the organism studied; row order is not kept.

Column: 9519072.f3.xlsx-Annotation-downregulated_genes-Gene_Symbol
Caption: Supplementary Data 3: upregulated and downregulated gene annotations and identified biological processes in GO analysis  Click here for additional data file
Genes (1298): A4GALT, AANAT, AASS, ABCA1, ABCC3, ABCC9, ABCF1, ABCG1, ABHD16B, ACAT2, ACHE, ACP6, ACSL5, ACTR1B, ACVR1B, ACVRL1, ADA, ADA2, ADAM33, ADAT1, ADCK1, ADCY9, ADGRE1, ADORA2A, ADPRH, ADRA2B, ADRB2, AEBP2, AFAP1, AGAP3, AGPAT5, AHDC1, AHNAK2, AK4, AKR1A1, AKR1C1, AKR1C2, ALDH1A1, ALDH3A1, ALDH4A1, ALDH7A1, ALKBH2, ALOXE3, AMDHD2, AMOTL2, AMPH, ANKDD1A, ANKLE1, ANKLE2, ANKRD20A1, ANKRD33, ANKRD33B, ANTXR1, AP1AR, AP1S3, AP3B2, APLP1, APOA2, AQP8, AQP9, AR, ARFGEF2, ARHGAP21, ARHGAP31, ARHGEF17, ARHGEF2, ARL4A, ARL5B, ARL8B, ARMC5, ARMH4, ARRDC2, ARSI, ASB2, ASTL, ASXL1, ATG2A, ATG7, ATP13A3, ATP13A4, ATP2B1, ATP2B2, ATP2C2, ATP4B, ATP6AP1, ATP6V1C1, ATP6V1F, ATP8B1, AZIN1, B3GNT7, B4GALT1, B4GALT4, B4GALT5, B9D1, BACE2, BAIAP2L1, BAMBI, BATF3, BCAM, BCL11A, BCL2A1, BCL6B, BCL9L, BEND3, BEST4, BGN, BHMT2, BICC1, BID, BIRC2, BIRC3, BLMH, BMF, BMP2, BNIP5, BOD1, BRAF, BRD2, BRPF3, BTBD19, BTG3, BTN2A2, BYSL, BZW2, C11orf42, C11orf96, C1QTNF1, C1orf167, C1orf210, C1orf54, C2CD4B, C3, C3AR1, C4B, C4orf46, C5orf58, CA2, CAAP1, CABLES2, CACFD1, CACNB2, CAGE1, CALHM1, CAMK1G, CAMK2A, CAMKK2, CAMTA1, CAND1, CARD14, CASTOR1, CASZ1, CATSPERZ, CAV1, CBX5, CCDC134, CCDC138, CCDC43, CCDC85C, CCKBR, CCL18, CCL19, CCL20, CCL23, CCL3, CCL3L1, CCL3L3, CCL4, CCL4L1, CCL4L2, CCM2L, CCNYL1, CCRL2, CCT6B, CD200, CD22, CD274, CD40, CD55, CD68, CD80, CD82, CD83, CDC14B, CDC42BPG, CDC42EP1, CDC42EP3, CDH17, CDK7, CDKL1, CDKN1A, CDKN2C, CELA2B, CELF1, CELF3, CELF5, CELF6, CEMP1, CENPE, CENPF, CENPO, CENPU, CEP55, CFAP410, CFAP43, CFB, CFL2, CGN, CH25H, CHD2, CHMP4B, CHP2, CHRNA10, CHST5, CHST7, CIART, CIP2A, CKAP2L, CKAP4, CLCF1, CLCN6, CLCN7, CLDN1, CLDN14, CLEC18C, CLEC4E, CLIC4, CNOT12, CNOT2, CNR2, CNTN1, CNTNAP2, COA6, COL13A1, COL15A1, COL17A1, COL1A1, COL4A2, COL5A1, COL5A2, COMMD5, COPRS, COPZ1, CORO2B, CORO7-PAM16, COX17, COXFA4L3, CPLX2, CPNE9, CREG1, CRLF2, CRY1, CSF1, CSF3, CSGALNACT2, CSNK1E, CTDSPL, CTRC, CXCL16, CXCL2, CXCL3, CXCL5, CXCL8, CXCR4, CXCR5, CYB5R2, CYBB, CYP19A1, CYP24A1, CYP26B1, CYP2A6, CYP2A7, CYP2F1, CYP4V2, CYP7A1, DAAM2, DACT3, DAGLA, DARS1, DBF4, DBNDD2, DCP1A, DDAH1, DDHD1, DDIT3, DDIT4L, DDX24, DDX43, DEFA1, DENND4A, DENND5A, DEPDC1, DKC1, DKK1, DLEU7, DLL1, DLL4, DLX2, DNAAF1, DNAJB4, DNM1L, DOC2B, DOT1L, DSC3, DTNBP1, DTX4, DUSP10, DUSP2, DUSP5, DYNLT3, DYNLT4, DYRK3, DZANK1, E2F7, EAF1, EBI3, ECE1, EDN1, EFCAB3, EGFR, EGR4, EHD1, EHD4, EI24, EID3, EIF2AK3, EIF5A, EIF5AL1, ELK1, ELL3, EML6, EMP3, ENO3, EPHA10, EPHA2, EPM2AIP1, EPOP, EPS8, EREG, ESCO2, ESPL1, ETFBKMT, ETS2, ETV5, EXOC3L4, EXOSC6, EZH2, F3, F8, FAAH, FABP7, FAHD2B, FAM107B, FAM110A, FAM181A, FAM186B, FAM194C, FAM222A, FANCC, FANCE, FANCI, FAT1, FAXDC2, FBN1, FBXL15, FBXO22, FBXW7, FBXW8, FCAR, FFAR1, FGF2, FHIP1A, FHIP1B, FKBP10, FLNA, FMNL3, FN1, FNDC9, FNIP2, FOXC1, FOXL2NB, FREY1, FRG2, FRG2C, FRMD6, FRMD7, FSCN1, FSTL1, FSTL3, FUT4, FUT6, FXYD6, FZD5, FZD7, FZD9, G0S2, GABPB1, GABRB3, GADD45B, GBE1, GBP1, GCGR, GCH1, GCLC, GCNT3, GDPD2, GEMIN4, GFOD1, GGA1, GGT5, GGTLC1, GGTLC2, GJA1, GJA9, GJB2, GLDN, GLRA2, GM2A, GNA11, GNA12, GNA15, GNAT1, GNG2, GNPDA1, GOLGA6D, GOLGA8A, GPAM, GPAT2, GPATCH2L, GPC1, GPHRA, GPR108, GPR132, GPR157, GPR18, GPR21, GPR3, GPR35, GPR84, GPR88, GPRC5A, GPX2, GPX3, GRIN2C, GRINA, GTF2IRD2, GTF3C6, GUCY1B1, H2AB1, H2AB3, HAUS5, HCAR2, HCAR3, HCN2, HCST, HEATR6, HELB, HES4, HEXA, HIC1, HIF1A, HILPDA, HIVEP1, HIVEP3, HLA-DQA1, HLA-DRA, HMGA1, HNRNPC, HOMER1, HORMAD2, HPD, HRH1, HRK, HROB, HS3ST3B1, HSD11B1, HSD11B2, HSDL1, HSPA2, HSPE1-MOB4, HSPG2, HTR2A, HTR3B, HTRA3, ICAM1, ICAM2, ICAM4, ICOSLG, ID2, IER3, IER5, IFIH1, IFITM10, IFNGR2, IGF2BP1, IGFBP4, IGFBPL1, IGLL1, IGSF3, IGSF9, IKBKE, IL10RA, IL12B, IL17C, IL17REL, IL18, IL18BP, IL1A, IL1B, IL1R1, IL1RN, IL23A, IL36G, IL36R, IL3RA, IL4I1, IL6, IL7, INAVA, INHBA, INHBC, INHBE, INSYN2B, IPO5, IPO7, IRAK1, IRAK2, IRAK3, IRF2BP2, IRF5, IRGC, IRGQ, ISLR2, ISOC1, ITGA3, ITGA7, ITGB5, ITGB8, ITIH1, ITPRIP, IVNS1ABP, JCAD, JMY, JRKL, JUN, KANK2, KANK3, KCNG2, KCNH4, KCNJ12, KCNJ2, KCNK5, KCNK9, KCNN1, KDELR3, KDM1B, KHDRBS3, KIAA1755, KIF17, KIF23, KIR2DL1, KIR2DL2, KIR2DL3, KIR2DL4, KIR2DS2, KIR2DS4, KIR3DL1, KIR3DL2, KIR3DL3, KLF10, KLF5, KLHL21, KLHL23, KLK4, KRT17, KRT18, KRT7, KRT8, KRT80, KRT81, KYNU, L1TD1, L2HGDH, LACC1, LAGE3, LAMA5, LAMB3, LAMB4, LAMC1, LAMC2, LANCL2, LAPTM4B, LCMT2, LCP2, LCTL, LDB3, LDLR, LENG9, LFNG, LGALS3, LIF, LIMCH1, LIMS1, LIMS3, LIMS4, LIPT1, LMNB2, LONRF3, LPCAT1, LRP5, LRRC10, LRRC3, LRRC32, LRRC70, LRRC8B, LSS, LTF, LYPD3, MAFF, MAFG, MALL, MAMLD1, MAP1B, MAP1LC3A, MAP2K3, MAP3K8, MAPK6, MAPK8IP1, MARCKS, MARS2, MATN1, MATN4, MCM10, MCM2, MCM6, MCM7, MCOLN2, MCRIP2, MECR, MEGF11, MEI1, MEIOC, MELTF, MEN1, MET, METTL21A, MFSD12, MFSD2A, MGA, MGLL, MICAL3, MID1, MID1IP1, MIS18A, MISP, MKI67, MLLT11, MLLT6, MMP14, MNMIP1, MPC1, MPDU1, MRAP2, MRGPRE, MRLN, MRNIP, MRPL14, MRPS24, MRRF, MSANTD3, MT1A, MTCL1, MTF1, MTMR14, MUC5AC, MUC5B, MVB12B, MVD, MVK, MYBL2, MYCL, MYEOV, MYLIP, MYO1B, MYO1E, N4BP1, N4BP3, NAA15, NANOS3, NBN, NCF1, NCR1, NCR3LG1, NDUFAF6, NDUFS8, NDUFV2, NECAP1, NEK11, NETO2, NEU4, NEURL1B, NFKB1, NFKB2, NFKBIA, NFKBIB, NFKBID, NFKBIE, NFKBIZ, NID1, NID2, NINJ1, NIPAL4, NIPSNAP3B, NKIRAS1, NLN, NLRP3, NLRP7, NLRP8, NOCT, NOP2, NOS1AP, NOS3, NOTCH3, NOTCH4, NPC1, NPHS1, NPIPA3, NPIPA7, NPPA, NR1D1, NR1D2, NR1I3, NR4A1, NR4A2, NR4A3, NRCAM, NRIP1, NRIP3, NRP1, NRP2, NRROS, NSUN4, NSUN6, NTRK3, NUDT14, NUP188, NUP98, NXN, NYAP1, OLIG2, OLR1, OPN1LW, OR10P1, OR11A1, OR1J1, OR2B11, OR52B2, OR52L1, OR52W1, ORC4, ORM1, ORM2, OSM, OSMR, OTUB2, OVOL1, OXSR1, P2RX4, P2RY2, P2RY8, P4HB, PAK4, PAPPA, PARVB, PATJ, PATL1, PBX1, PCDHB9, PCYT2, PDE2A, PDE3A, PDE4B, PDE4DIP, PDE6G, PDE8A, PDHA1, PDPR, PDRG1, PDXDC1, PDXK, PDXP, PDYN, PEDS1, PEG10, PERM1, PHACTR1, PHC1, PHF19, PHLDA1, PHLDA2, PI4K2B, PIGA, PIGU, PIGV, PIK3R5, PIM2, PINLYP, PINX1, PIWIL3, PIWIL4, PKIG, PLA2G4C, PLA2G7, PLAGL2, PLAU, PLAUR, PLEK, PLEKHA1, PLEKHA4, PLEKHA6, PLEKHF2, PLEKHG2, PLEKHM2, PLIN2, PLK2, PLK3, PLOD2, PLPP1, PLPP3, PMAIP1, PMEPA1, PMP22, PNPLA1, PNRC1, PODXL2, POGLUT3, POLR1F, POLR3C, POU2F3, PPARD, PPIAL4C, PPIF, PPM1N, PPP1R10, PPP1R14B, PPP1R15A, PPP1R15B, PPP1R27, PPP4R4, PRAMEF17, PRAP1, PRDM1, PRDM7, PRDX1, PRELID2, PRG2, PRG3, PRKCH, PRNP, PROSER2, PRPF3, PRPF40B, PRR29, PRR7, PSD, PSD3, PSEN1, PSMA6, PSMG1, PTAFR, PTCD1, PTCH2, PTCHD4, PTGER2, PTGES, PTGIR, PTGR1, PTPN3, PTPRF, PTPRS, PTTG1IP, PTX3, PUS10, PXMP4, PYCR3, RAB12, RAB21, RAB44, RABGEF1, RABGGTA, RAD18, RAD54B, RAET1G, RALGDS, RAMP3, RANBP2, RASD1, RASGEF1B, RASGRP3, RBBP8, RBBP9, RBKS, RBM11, RBM38, REL, RELB, REPIN1, RETREG1, RFPL4A, RFX5, RFX8, RGCC, RGPD1, RGPD2, RGPD5, RGPD6, RHBDF2, RHCG, RHOF, RHOH, RHOJ, RHOV, RHPN2, RIF1, RILPL2, RIMKLB, RIN2, RIOK1, RIOX1, RIPK2, RND1, RNF115, RNF144B, RNF19B, RNF212, RNF39, RNFT2, ROBO1, ROR1, RPS6KL1, RRAD, RRP1, RSPH1, RTL10, RTN4RL2, RTRAF, RUSC2, RWDD2B, RXFP4, SACK1A, SAMD14, SAMD4A, SAMSN1, SAXO5, SCARA3, SCARF1, SCD, SCN1B, SCN4A, SCNN1G, SCUBE2, SDC1, SDC4, SDK1, SEC22A, SEC22B, SEC24A, SEC31A, SELENOM, SEMA3F, SEMA6A, SEMA6B, SEMG1, SERF1A, SERPINA2, SERPINB2, SERPINB8, SERPINB9, SETDB2, SEZ6, SFMBT2, SFR1, SFRP1, SGK1, SGPP2, SGSH, SGTB, SH2D3A, SH3BP4, SH3BP5, SHB, SHISA9, SHISAL2A, SHLD1, SHROOM2, SIAH1, SIGLEC14, SIX5, SLAMF1, SLAMF7, SLC11A2, SLC12A2, SLC12A7, SLC15A3, SLC1A5, SLC22A13, SLC22A3, SLC24A1, SLC25A12, SLC25A13, SLC25A2, SLC25A27, SLC25A33, SLC25A39, SLC25A43, SLC25A47, SLC25A51, SLC26A11, SLC27A2, SLC29A1, SLC29A3, SLC2A5, SLC2A6, SLC30A4, SLC35A2, SLC35B2, SLC35F2, SLC36A3, SLC36A4, SLC38A1, SLC39A8, SLC43A3, SLC49A4, SLC4A3, SLC5A3, SLC6A12, SLC6A3, SLC6A4, SLC7A1, SLC7A2, SLC7A5, SLC9A8, SLCO4A1, SLCO5A1, SMAD3, SMAD7, SMG9, SMPD2, SMPDL3A, SNAPC1, SNN, SNX8, SNX9, SOCS1, SOD2, SORBS1, SOX15, SOX4, SPACA6, SPAG5, SPAG7, SPATC1, SPDL1, SPESP1, SPHK1, SPNS1, SPRED2, SPRY1, SPSB1, SQLE, SQSTM1, SRC, SREBF1, SREBF2, SRGAP1, SRL, SRP54, SRSF3, SSTR3, ST3GAL1, ST8SIA6, STAP2, STARD8, STAT5A, STIMATE-MUSTN1, STK26, STOX2, STRA6, STX1B, STX4, SUCNR1, SUMF2, SUMO4, SUSD3, SUSD5, SWT1, SYNGR3, SYNJ2, SYNPO2, TACSTD2, TAF1C, TAGAP, TAMALIN, TANK, TAS1R1, TATDN2, TBC1D16, TBC1D30, TBC1D3I, TBC1D3K, TBC1D7, TBK1, TBXA2R, TCEAL3, TCFL5, TDRD6, TEAD1, TEDDM1, TENT5B, TEX101, TEX28, TFDP1, TFPI2, TGFB1I1, TGFB2, TGFBI, TGIF1, TGIF2, TGIF2-RAB5IF, TGM1, TGM2, TGM5, THAP2, THAP3, THAP9, THBS1, THRA, THSD4, THSD7A, TICAM1, TIFA, TIGD6, TIMM13, TIPE1, TJAP1, TJP1, TJP2, TK1, TKTL1, TLCD3A, TLE1, TM4SF1, TM9SF4, TMEM120B, TMEM132A, TMEM132B, TMEM138, TMEM158, TMEM187, TMEM201, TMEM209, TMEM231, TMEM38B, TMEM41B, TMEM63B, TMIGD2, TMPRSS13, TMPRSS9, TMSB4Y, TNF, TNFAIP2, TNFAIP3, TNFAIP6, TNFRSF14, TNFRSF8, TNFSF11, TNFSF12-TNFSF13, TNFSF14, TNFSF15, TNIP1, TNNT3, TNS2, TNS3, TOGARAM2, TOM1, TOMM40L, TONSL, TOP2A, TP53AIP1, TP53BP1, TP53INP2, TP53TG5, TPMT, TPRA1, TPX2, TRAF1, TRAF3, TRAF4, TRIM39, TRIM46, TRIP10, TRNP1, TRPM2, TSC22D2, TSNARE1, TSPAN3, TSPAN33, TSPAN4, TTC21A, TTC39A, TTL, TTLL4, TTYH3, TUBB3, TULP2, UAP1, UBE2D4, UBE2E1, UBR4, UBTD2, UCHL1, UGT8, UNC13A, UNC5B, UPB1, UPF3B, UPRT, UQCC3, URGCP, USE1, USF3, USP12, USP36, USP47, USP49, UXS1, VAV1, VEGFA, VHL, VILL, VOPP1, VPS18, VRTN, VSIG8, VWCE, WDR62, WDR81, WDR90, WHAMM, WTAP, XBP1, XK, XKR9, YWHAE, ZBTB1, ZBTB10, ZBTB21, ZBTB26, ZBTB43, ZBTB5, ZC3H12A, ZC3H12B, ZC3H12C, ZCCHC24, ZCWPW1, ZDHHC23, ZDHHC9, ZEB2, ZFAND5, ZFHX2, ZFP28, ZFP36, ZFY, ZKSCAN8, ZNF165, ZNF202, ZNF250, ZNF267, ZNF277, ZNF281, ZNF3, ZNF316, ZNF329, ZNF385C, ZNF391, ZNF433, ZNF454, ZNF555, ZNF563, ZNF57, ZNF596, ZNF644, ZNF69, ZNF710, ZNF77, ZNF775, ZNF878, ZSCAN21, ZSWIM4

Column: JDR2020-9519072.nxml--Gene
Caption: fold change against β-actin by 2-ΔΔCt method. Primer sequences of genes are shown in **Table 1**  Primer sequences of forward and reverse primersCXCR1CXCR2SELLSELPPECAM1S100A8S100A11S100A12SLC2A3HSPA1BST2CPNE3β-Actin
Genes (11): BST2, CPNE3, CXCR1, CXCR2, PECAM1, S100A11, S100A12, S100A8, SELL, SELP, SLC2A3
